Paper: PMC8590811
Source: Rummagene, which extracts columns of genes from supplementary tables. Genes are given as human symbols even where the study used another organism, and not in the table's order.

Column: ADB-26-0-s007.xlsx-Moderation_regression-AD-2_0-mRNA
Caption: previous studies are highlighted in Figure 3. For full moderation regression coefficients, see Table **S6**  Table S6: Linear regression coefficients for the circRNA x miRNA interaction term from our moderation analysis  Click here for additional data file
Genes (43): RAB11FIP2, RFC2, IPCEF1, LSM14A, SMARCC1, ANP32B, ACTR2, E2F3, PRKCB, HRAS, NDST3, NRP2, PDP1, IMP4, MYOF, RALBP1, NR3C1, LAMC2, ATP2B2, RBFOX1, SSX2IP, GPD2, SEC62, SEC31A, FGF1, ASTN1, KDM5B, GPC5, FRYL, NEK7, CELF1, ZNF106, ZEB2, MBOAT2, ATP2B1, OSBPL8, NDE1, MLEC, LDB2, HOMER1, RANBP2, PCLO, PAIP2B

Column: ADB-26-0-s002.xlsx-cRNA_RobSig-WCGNA-GeneSymbol
Caption: Please see (1) Table S2 for regression models and coefficients, (2) Figures S2 and **S3**  Table S3: CircRNA WGCNA results which include the module membership (MM) and gene significance (GS) for each transcript  Click here for additional data file
Genes (484): ATG5, AXIN1, QTMAN, PTPN12, SACS, RNF168, UNG, KLHL20, GABPB2, ANKRD30B, CLASP2, CTNNB1, AKT2, ERBB2, CLASP1, PTEN, SEC23A, UBE2R2, AXL, ASAP1, PDS5A, MOB4, NUP42, CUL5, INTS15, C8orf76, NNT, RTN1, PDE4D, SLC8A3, INTS12, RPS14, BAZ1B, DGKH, CUX1, ST3GAL3, FBXO7, RPA1, SLC2A3, TSC2, SATB2, SRSF5, CACNA1C, TFCP2, EIF3L, UNC13A, PARD3B, TRMT1L, ROR2, EXTL3, CDK5RAP2, TXNRD3, CEP135, SNX6, PCCA, KCNMA1, PRKACB, IL4R, WSB1, PRDM5, TTC39C, TSNARE1, EPB41, TCTN2, RUNX2, EHMT1, ATXN2, SIGLEC12, SNX7, GMCL1, UCP2, MCM3, ATP2A2, TRHDE, NANS, SKP1, ST6GAL1, XBP1, MSH4, LUC7L, TMEM135, GRK3, ZNF215, SFMBT2, DUSP22, INO80, SMAD2, GPR158, ABCA13, NNMT, ATP5F1A, MVB12B, USP28, NF2, TLL2, NSD3, SCML2, POLB, BLCAP, VRK1, S100A2, SLC25A24, BANP, PSEN1, UGGT2, RPS8, STK38, IFNGR2, POLR2J3, ARFGAP2, GCNA, COL5A1, IFT81, ADGRA3, PANK2, MAST2, ZC3H7A, DDX18, CCDC150, XPO6, SLC7A2, GMPS, TTC33, SH3D19, TRIP12, STK40, PCDHA13, C2CD5, FANCA, HSP90B1, C1GALT1, OTUD4, LNPEP, PTGR1, IDH3B, SMURF2, SULT4A1, PTPRK, ZMYM4, ELMOD3, PIAS1, LTAP1, COQ8B, HECA, DHX9, PHLDB2, VCAN, DDX6, CPNE1, IPO7, DLC1, SELENOI, IQCB1, MYO1E, ECE1, HAUS4, SEMA5A, TCN2, MYO5A, RAB3GAP1, MYBPC3, GFPT1, TTC1, SELENOK, ZNF707, ARHGEF12, CNTRL, ZBTB7C, MRPL14, EPN2, CAPN7, PDSS1, UBE2D2, HDAC5, GSDME, SERPINE2, SENP5, TVP23C-CDRT4, NAB1, ASB7, DOP1A, CHAF1A, CLIP4, PDHX, DCAF13, TPM4, ERC1, LIN28A, HIP1R, INTS4, CLNS1A, CCZ1B, ADAMTS13, CASC3, TCERG1L, ZYG11B, RYK, MPZL1, MTMR3, SLC25A32, FAM13B, PTPN9, NUP153, LCMT1, RPRD1B, GGNBP2, SETBP1, PPP6R3, ARPC2, GRIP1, CRIM1, EDA2R, CFAP299, NBAS, ALG8, ZNF800, ZDHHC15, CASTOR2, GFM1, NUP214, ACACA, UBE4B, SDHC, EPSTI1, VASP, PTGES3, RALGPS2, KMT5B, CTBP2, DYRK1A, PDE8A, NCBP1, SYNE2, SMARCA2, SLC20A2, RAPGEF6, STT3B, ACTN4, GAS2, CELF1, ZC3H13, SEMA4B, RSRP1, PPM1B, ARID1B, TBCD, GLCE, ANK3, ORC2, LMBR1, DEPDC5, MAPKAPK2, FAF1, ATP1A3, ATRNL1, RFX8, GOLGA1, ADSL, NAPB, NCOA2, CHD1L, BLMH, ATRX, AGO2, GPATCH8, ZMYND11, KDM4B, EED, H4C9, COBLL1, LDB1, KDM8, POLR3H, ZNF451, PRXL2B, KLF12, SLC60A2, PTPN13, RHOA, WDR43, SUSD1, TNRC18, PDCD6IP, MED1, TASOR2, KIF13A, TAF1, NUP98, DNMBP, ABCB6, WDR7, TRA2B, EIF3M, ABHD3, MTCL2, NIPSNAP2, RPL10A, DCAF17, DMPK, N4BP2L2, KIF1B, ADAMTSL5, CAAP1, GLYR1, PSMA3, RIC8B, CEP95, MASTL, RPL9, WDR75, ECSCR, CCSER2, ERGIC1, CLK2, DOCK4, UBAP1, USP8, AP1S1, DENND5B, SPECC1L, BIVM, PRRC1, VPS35L, SIDT1, ETFDH, TRPS1, PNISR, PLXNB2, PTK2, UBAP2, MITD1, CYP51A1, RASSF8, NQO2, AFF3, BTRC, CATSPERT, PHIP, PAPOLG, POLR3C, ELP3, SGMS1, EVI5, LCLAT1, ATAD1, USP50, TPRA1, DACH1, USP13, TBX19, PTER, KIF23, VMP1, HUWE1, CARF, NUP93, PSMB3, RAB3GAP2, SNX1, TBC1D14, FLNB, FBXW9, MAN2B2, UTRN, EPB41L1, EIF2B3, TUBGCP2, TUT7, PTPN4, POT1, RXRA, TIAM2, AASS, PHC3, DNTTIP2, PTAR1, ZCCHC14, CASK, PICALM, NRIP1, ZBTB35, STYX, POFUT3, TIMMDC1, ANLN, LAPTM4B, RFC5, ANKH, PHKB, REXO4, POLA1, PROSER3, TMX3, LDLR, XPO5, FANCL, ZNF236, CD53, LIFR, DCAF5, EIF3E, TMEM71, JMJD1C, TRAF6, HMMR, TMTC3, EMC1, CCDC90B, MBOAT2, CDCA7, BRWD1, RCBTB1, WLS, KIFC1, RBM6, EOGT, DMC1, NSD1, PHAX, FUNDC1, NFE2L2, GGPS1, MYH9, RBM26, ARHGAP5, PRKCI, PHB2, PRKCSH, EAF2, ADAMTS12, LCOR, ADK, SNAP47, GOLPH3L, PBRM1, EIF4A2, AEBP2, METTL15, SEC23B, PRKCA, KIF24, NPM1, NUSAP1, ACOXL, ZNF277, PTPRJ, XRCC5, ABCC1, KDSR, SYCP2L, TUBG1, HERPUD2, HERC5, PPFIA1, RPL13, DENND5A, TBX18, GRWD1, LMNB2, MTREX, NR1D2, DHX37, CRKL, CTNNA2, FOCAD, PRKAR1B, SH3RF2, SLC35D4, PCNX2, IFT46, TULP3, TLE1, PI4KA, POLD1, HERC1, MAP3K5, SMURF1, LRCH3, SCLT1, BLTP2, PAN3, NLE1, ATR, HDAC7

Column: ADB-26-0-s002.xlsx-CircRNA_Hubs-GeneSymbol
Genes (129): PTAR1, KIF1B, S100A2, C2CD5, ZNF215, NUP98, ATP2A2, UNG, USP13, IFT81, ECSCR, C8orf76, RAB3GAP1, GLCE, BRWD1, CLK2, VMP1, SNX6, PROSER3, NPM1, LTAP1, TFCP2, MTMR3, DDX18, PHAX, RPA1, MYO1E, IPO7, ZC3H13, LRCH3, INTS15, GRIP1, COQ8B, ARFGAP2, RPS8, DACH1, SMURF1, AFF3, PAPOLG, MAP3K5, ZCCHC14, CRKL, GFPT1, TLL2, NNT, SENP5, TSNARE1, TRPS1, CASC3, PDS5A, RHOA, SPECC1L, SNAP47, EHMT1, HDAC5, DYRK1A, TUT7, ERGIC1, TBX18, C1GALT1, NNMT, LMBR1, HECA, USP8, PLXNB2, PTPN4, CLIP4, SNX1, ZC3H7A, PDE4D, CASK, ALG8, DUSP22, ATXN2, SKP1, FANCL, TBCD, PTPRJ, MYO5A, SIDT1, SLC8A3, MTREX, TPRA1, PSMB3, POT1, NR1D2, CFAP299, STK40, CUL5, KIF13A, VRK1, ROR2, HDAC7, MAPKAPK2, ZMYND11, CRIM1, KLHL20, AXL, POLD1, EAF2, CPNE1, SLC35D4, CACNA1C, ZNF451, FUNDC1, PICALM, DOP1A, LIN28A, HERC5, PCNX2, TMTC3, SRSF5, SLC20A2, UGGT2, ABCB6, NSD3, FANCA, PPP6R3, RFX8, DNTTIP2, TCERG1L, HERPUD2, TASOR2, TLE1, NIPSNAP2, TIAM2, TSC2, NUP214, RCBTB1

Column: ADB-26-0-s002.xlsx-Yellow-GeneSymbol
Genes (50): NSD1, TCN2, NCOA2, MYH9, HERC5, AP1S1, SLC2A3, PHLDB2, NCBP1, WDR7, BIVM, TMTC3, WLS, ZDHHC15, COL5A1, IFT81, PDSS1, ANKRD30B, LRCH3, RNF168, BLMH, C2CD5, RPS8, PI4KA, S100A2, EED, SLC20A2, ZMYM4, ZNF277, CARF, UBE2D2, ADSL, INTS15, MAPKAPK2, ZNF800, PTK2, HECA, TRAF6, BTRC, MBOAT2, AEBP2, PTER, RYK, PHIP, ZNF215, DDX18, RSRP1, PDE4D, RCBTB1, NUP98

Column: ADB-26-0-s002.xlsx-turquoise-GeneSymbol
Genes (123): AGO2, ZBTB35, UBAP2, SCML2, CASC3, PTPN13, GGNBP2, MYO5A, TCERG1L, MTREX, CTBP2, VCAN, ATXN2, ATRNL1, SNAP47, CEP135, SMARCA2, CNTRL, FBXO7, PCDHA13, SNX1, UTRN, ST3GAL3, ANLN, STYX, PDS5A, TSNARE1, GLCE, VMP1, EDA2R, HERPUD2, KMT5B, BAZ1B, ZNF451, SELENOK, PHC3, HSP90B1, SLC25A32, KCNMA1, METTL15, ECSCR, TUT7, GOLGA1, SEMA4B, USP13, ROR2, GGPS1, DLC1, FOCAD, KIF23, CASTOR2, MITD1, RIC8B, DACH1, PNISR, XPO6, ZBTB7C, JMJD1C, POLD1, WDR75, DOP1A, SYCP2L, CCDC150, ASB7, ADGRA3, TMEM135, QTMAN, BRWD1, CCZ1B, HDAC5, HDAC7, RXRA, POLR3C, PROSER3, RBM6, POLB, ORC2, MASTL, XBP1, TIAM2, KDM8, GMPS, PDE8A, RPS14, STK38, AFF3, PBRM1, CLIP4, PIAS1, INTS12, SMAD2, ACACA, MAN2B2, GFPT1, DOCK4, PPFIA1, PCNX2, STK40, EAF2, EIF3M, LDB1, UBAP1, CRKL, PICALM, PRKACB, CHAF1A, ELP3, USP8, TFCP2, PTPN4, KIF24, RTN1, DDX6, RPA1, SKP1, KIF1B, RBM26, AXL, FANCL, CUL5, EIF3E, NSD3, CEP95

Column: ADB-26-0-s002.xlsx-Red-GeneSymbol
Genes (36): SPECC1L, CLK2, ANKRD30B, PTPRJ, ANK3, DNTTIP2, CASK, PHAX, SNX7, EPB41, CRIM1, EIF4A2, TRHDE, FANCA, DMC1, DEPDC5, MTREX, TBX18, PDS5A, C1GALT1, TLE1, ARHGAP5, ETFDH, MTMR3, SNX6, TVP23C-CDRT4, MYO1E, PPP6R3, LIFR, ZCCHC14, TULP3, EXTL3, ERGIC1, RPL10A, GCNA, MAP3K5

Column: ADB-26-0-s002.xlsx-Purple-GeneSymbol
Genes (13): TASOR2, NUP42, NBAS, PPM1B, FUNDC1, PAPOLG, UNC13A, GRIP1, TLL2, C8orf76, POT1, ZMYND11, FAF1

Column: ADB-26-0-s002.xlsx-Pink-GeneSymbol
Genes (20): PRRC1, PHKB, NUP153, VRK1, EPB41L1, SLC35D4, PHB2, ADAMTS13, DCAF17, VASP, SGMS1, EMC1, TSC2, CACNA1C, DCAF5, LMBR1, ABCB6, RPRD1B, PCCA, LUC7L

Column: ADB-26-0-s002.xlsx-Magenta-GeneSymbol
Genes (17): LIN28A, KLHL20, RHOA, DHX37, LAPTM4B, CCDC90B, ABCA13, ACTN4, XPO5, NIPSNAP2, LCLAT1, SCLT1, EVI5, ADK, NANS, ATRX, COQ8B

Column: ADB-26-0-s002.xlsx-Green-GeneSymbol
Genes (45): MASTL, GPR158, TXNRD3, UNG, NQO2, SACS, CHD1L, RFC5, DYRK1A, CUX1, EOGT, GLYR1, GRK3, PDHX, CAPN7, SULT4A1, BLTP2, KIF13A, ATR, KDSR, COBLL1, SMURF1, RAB3GAP1, WSB1, CPNE1, TNRC18, RALGPS2, NPM1, IDH3B, MSH4, ACOXL, PSMA3, UGGT2, SIDT1, TTC39C, AKT2, MOB4, N4BP2L2, CLK2, STT3B, PTAR1, BANP, CATSPERT, H4C9, ATG5

Column: ADB-26-0-s002.xlsx-Brown-GeneSymbol
Genes (83): TMX3, RPL13, PTPN12, ECE1, MRPL14, TPRA1, EHMT1, DHX9, NNMT, HAUS4, SLC60A2, CDK5RAP2, CLNS1A, PANK2, CLASP1, GFM1, TRMT1L, LMNB2, CD53, AASS, CTNNB1, DUSP22, POFUT3, POLR2J3, GABPB2, PRKCSH, DENND5B, SRSF5, MVB12B, ARHGEF12, NRIP1, IFNGR2, RPL9, NLE1, NUP214, ATAD1, TBX19, ZC3H13, ANKH, PTGES3, JMJD1C, SLC7A2, RAPGEF6, POLR3H, TRPS1, NUSAP1, DCAF13, USP28, CYP51A1, PSMB3, UBE4B, ALG8, NAPB, RFX8, ASAP1, LNPEP, PRDM5, EIF2B3, BLCAP, SEC23B, SIGLEC12, XRCC5, SDHC, SLC8A3, MPZL1, ZC3H7A, SENP5, INTS4, ATP2A2, ABCC1, ZNF236, EIF3L, TBCD, PLXNB2, SELENOI, NR1D2, RASSF8, DGKH, TAF1, ADAMTS12, ARFGAP2, ACACA, RUNX2

Column: ADB-26-0-s002.xlsx-Black-GeneSymbol
Genes (36): ARPC2, IQCB1, SFMBT2, TUBGCP2, TTC33, KLF12, DYRK1A, HIP1R, ERC1, PSEN1, CFAP299, REXO4, IPO7, RAB3GAP2, CAAP1, TBCD, SYNE2, PARD3B, NF2, DMPK, LTAP1, ZNF707, POLA1, NNT, MYBPC3, TPM4, MTCL2, PRKAR1B, TRIP12, ELMOD3, INO80, EPSTI1, SMURF2, GPATCH8, SEC23A, PICALM

Column: ADB-26-0.nxml--circRNA_mRNA_Cor
Caption: by introducing a (circRNA × miRNA) interaction term in the model. At FDR ≤ 0.**1**  Top circRNA–miRNA–mRNA interactionsmRNAACTR2ASTN1ATP2B2CELF1E2F3GPD2HOMER1HRASIMP4IPCEF1LDB2MLECNDST3NEK7NR3C1OSBPL8PCLOPRKCBRAB11FIP2RANBP2RFC2SSX2IP
Genes (22): NEK7, GPD2, CELF1, ACTR2, OSBPL8, E2F3, IMP4, RAB11FIP2, NR3C1, PCLO, LDB2, ASTN1, ATP2B2, PRKCB, NDST3, HOMER1, HRAS, IPCEF1, SSX2IP, RFC2, MLEC, RANBP2

Column: ADB-26-0-s004.xlsx-miRNA-mRNA-Unnamed_1
Caption: participating in a three‐way interaction. For a complete list of binding predictions, see Table **S5**  Table S5: CircRNA:miRNA binding prediction results obtained via STarMir and our miRNA:mRNA target prediction obtained from MultiMir  Click here for additional data file
Genes (33): SEC24A, LAMC2, MYOF, GPD2, MBOAT2, PCLO, IPCEF1, PRKCB, NDST3, KDM5B, ANP32B, E2F3, RALBP1, NRP2, NDE1, FGF1, HRAS, OSBPL8, HOMER1, SMARCC1, GPC5, CELF1, PAIP2B, MLEC, ATP2B2, ZEB2, NEK7, PDP1, FRYL, SSX2IP, RAB11FIP2, LSM14A, LDB2

Column: ADB-26-0-s004.xlsx-miRNA-mRNA-Unnamed_6
Genes (15): SEC31A, RBFOX1, SMARCC1, RFC2, RANBP2, SEC62, ACTR2, IMP4, ATP2B1, NEK7, FGF1, CELF1, ZNF106, ASTN1, NR3C1
